Paper: PMC12361900
Gene lists read by software from the paper's tables and supplementary files (Rummagene). Names were converted to human gene symbols, whatever the organism studied; row order is not kept.

Column: zr-46-3-647-S1.pdf-1-Antibody
Genes (8): ANXA8 CCL2 CPA1 ICAM1 IL6 KRT19 PECAM1 TH
